Gene lists read by software from the paper's tables and supplementary files (Rummagene). Names were converted to human gene symbols, whatever the organism studied; row order is not kept.

Genes (30): RPS8, RPS2, RPS7, RPS27, RPL30, AURKA, RPS16, AURKB, RPL27, TPX2, RPL38, RPL23, RPL10A, ASPM, RPL35A, RPL36, RPS18, RPL23A, RPS27A, MAD2L1, KIF20A, RPL37, CCNA2, RPS3, RPS21, CCNB1, RPL8, NUSAP1, UBE2C, BUB1B
Column: CAM4-9-9219.nxml--Gene
Caption: explore the biological functions of the constructed differential network. With the threshold P value <0.0**1**  Expression and Survival analysis of key genesLog‐rank P valueModule 1RPL10ARPL23RPL23ARPL27RPL30RPL35ARPL36RPL37RPL38RPL8RPS16RPS18RPS2RPS21RPS27RPS27ARPS3RPS7RPS8Module 2ASPMAURKAAURKBBUB1BCCNA2CCNB1KIF20AMAD2L1NUSAP1TPX2UBE2C

Paper: PMC7774738
